Paper: PMC13782156
Source: Rummagene, which extracts columns of genes from supplementary tables. Genes are given as human symbols even where the study used another organism, and not in the table's order.

Column: v1.xml-Table_4-Gene
Genes (9): CTNNB1, FGFR4, HRAS, KRAS, MAP2K1, NRAS, PIK3CA, PPM1D, TP53
